Paper: PMC9740333
Source: Rummagene, which extracts columns of genes from supplementary tables. Genes are given as human symbols even where the study used another organism, and not in the table's order.

Column: ijms-23-15076.nxml--Gene_Name
Caption: MSA is transmitted in an autosomal dominant or recessive inheritance pattern in some pedigrees (**Table 1**)  List of genes that are mutated and/or altered in MSASNCACOQ2MAPTLRRK2GBA1TBPCHCHD2c9orf72ASCT1EAAC1TauTNOVA1Oct1
Genes (10): GBA1 LRRK2 TBP SLC1A4 MAPT COQ2 SLC1A1 CHCHD2 SNCA NOVA1
